Paper: PMC12143338
Gene lists read by software from the paper's tables and supplementary files (Rummagene). Names were converted to human gene symbols, whatever the organism studied; row order is not kept.

Column: mmc4.xlsx-Table_S2-Target
Genes (15): CCR7, CD14, CD163, CD28, CD38, CD4, CD52, CD69, CD86, FAS, IL3RA, IL7R, KLRB1, KLRC1, SIGLEC1

Column: mmc7.xlsx-Table_S5-Feature
Genes (159): ABTB1, ADD3, AHNAK, AIM2, ALDOA, ANKRD12, ANXA1, APOBEC3C, APOBEC3H, ARAP2, ARID5B, ATP2B4, ATP5F1E, BICDL1, BST2, BTG1, BTG2, CA6, CAPG, CCDC69, CCL4L1, CCL5, CCR7, CD4, CD44, CD52, CD7, CD74, CD8A, CD8B, CD99, CLDND1, CLEC2D, CMC1, COA1, CPD, CREM, CRIP1, CST7, CTSH, CTSL, CTSW, CX3CR1, CXCR4, DHRS7, EGLN3, EIF3G, EML4, ENO1, ENO2, EZR, FGFR1OP2, FLNA, FUOM, GAPDH, GLRX, GNLY, GPR141, GPR183, GPRIN3, GSTT1, GYPC, GZMA, GZMB, GZMH, GZMK, GZMM, HERC1, HOPX, ICOS, ID3, IFI6, IKZF1, IKZF2, IL2RB, IL6ST, IL7R, ITGA4, ITGA6, ITGAL, ITGB1, ITGB2, JUN, JUNB, KLF2, KLF6, KLRB1, KLRC2, KLRD1, KLRK1, LCP1, LDHA, LDHB, LEF1, LTB, MX1, NDUFB1, NDUFV2, NKG7, NME2, NR4A2, PABPC1, PECAM1, PITPNC1, PKM, PLAAT4, PLAC8, PPP1CC, PPP1R12A, PRF1, PRKCH, PRSS57, PTGER4, PTPN22, PVRIG, RASGRP1, RCAN3, RESF1, RGS10, RGS9, RHOC, RHOF, RPIA, S100A10, S100A11, S100A4, S100A6, SATB1, SELL, SEMA4D, SERPINA1, SH3BP5, SH3KBP1, SKAP1, SLA2, SLC4A7, SLIRP, SOCS3, SOX4, SPOCK2, SRGN, STAT1, SYNE1, SYNE2, SYTL3, TC2N, TESC, TGFBR3, TMA7, TMIGD2, TNFAIP3, TNFRSF1B, TPI1, TRIB2, TYROBP, USP36, VIM, ZBTB38, ZEB2
